Paper: PMC4510537
Gene lists read by software from the paper's tables and supplementary files (Rummagene). Names were converted to human gene symbols, whatever the organism studied; row order is not kept.

Column: pgen.1005386.s007.docx-0-Gene_symbol
Caption: bp and rs6910441 (113,518,576 bp) (hg19) (S1 Table). This region contains 101 annotated genes (**S2 Table**)  Genes within the locus identified from the SNP analysis.The region contain SOBP and FOXO3, which are genes involved in deafness in the mouse, but Sanger sequencing and careful check of all coding exons did not identify any variation in these genes.(DOCX)  Click here for additional data file
Genes (87): UBE2J1, NR2E1, BEND3, POPDC3, GABRR1, ARMC2, CNR1, GPR6, MMS22L, MAP3K7, LYRM2, PREP, ZBTB24, GRIK2, SESN1, RFPL4B, UFL1, POPDC1, RPF2, TUBE1, SLC16A10, MCHR2, OSTM1, SMPD2, CCN6, SLC22A16, PNISR, KLHL32, FHL5, PM20D2, AFG1L, AK9, FUT9, TRAF3IP2, PNRC1, CDK19, FOXO3, BACH2, SNX3, CD164, AMD1, EPHA7, MANEA, CDC40, FAM229B, GPR63, RNGTT, FAXC, PDSS2, QRSL1, WASF1, POU3F2, FIG4, COQ3, SEC63, SLC60A2, CEP57L1, MICAL1, PRDM13, ASCC3, FBXL4, MTRES1, RRAGD, NDUFAF4, GABRR2, SRSF12, LIN28B, SOBP, GJA10, CCNC, RTN4IP1, REV3L, ATG5, SIM1, USP45, LAMA4, GTF3C6, PRDM1, PPIL6, SCML4, METTL24, HACE1, DDO, FYN, ANKRD6, MDN1, CASP8AP2
